Paper: PMC12802250
Gene lists read by software from the paper's tables and supplementary files (Rummagene). Names were converted to human gene symbols, whatever the organism studied; row order is not kept.

Column: mbio.02865-25.nxml-TABLE_1-Symbol
Genes (10): FOXP1 KIF20B TP53INP1 SLFN5 WDHD1 MDM2 LDLRAD4 STRIP2 MSMO1 MR1
